Paper: PMC10603552
Source: Rummagene, which extracts columns of genes from supplementary tables. Genes are given as human symbols even where the study used another organism, and not in the table's order.

Column: or-50-06-08648.nxml--Target
Caption: lncRNAs and circRNAs interact with miRNAs and subsequently affect LUAD progression (Tables III and **IV**)  Interaction between circRNAs and miRNAs in lung adenocarcinomaDKK1FN1BECN1FOXK1PRICKLE2-ACVRL1QKI-5PDZD8NACC1PIK3CA
Genes (9): PDZD8, FN1, NACC1, PRICKLE2, ACVRL1, FOXK1, DKK1, BECN1, PIK3CA
